Gene lists read by software from the paper's tables and supplementary files (Rummagene). Names were converted to human gene symbols, whatever the organism studied; row order is not kept.

Genes (414): SLC36A3, ABCE1, SLC16A9, SLC25A40, RHBG, ABCC6, SLC35H1, SLC28A3, SLC35A5, SLC38A9, SLC35F4, ABCA7, SLC27A4, SLC23A1, SLC2A1, SLC41A1, SLC2A7, SLC30A10, SLC51A, SLC45A2, SLC2A6, SLC11A2, SLC6A1, SLC17A1, SLC2A4, SLC16A12, SLC12A7, SLC4A7, ABCB1, SLC16A2, SLC1A3, SLC26A9, ABCB7, SLC39A1, SLC35C1, SLC37A3, SLC5A4, SLC25A41, ABCC4, SLC35F3, SLC29A4, SLC25A4, ABCB8, SLCO1B1, SLC25A24, UCP3, SLC17A5, SLC25A29, SLC9A5, SLC1A5, RHCG, SLC25A47, SLC52A3, SLC47A2, SLC4A8, SLC30A4, SLC39A5, SLC6A12, SLC16A13, ABCB11, ABCC8, SLC4A11, SLC46A1, SLC3A1, SLC1A6, SLC2A9, SLC44A3, SLC22A25, SLC5A8, SLC25A30, SLC15A3, SLC26A7, SLC52A1, SLC35B2, SLCO3A1, SLC25A46, ABCA4, SLC29A3, SLC9A6, SLC22A3, SLC25A5, SLC25A23, SLC7A10, SLC1A1, SLC38A10, SLC35G2, SLC25A43, SLC30A8, SLC10A1, SLC38A2, SLC17A7, SLC24A5, FLVCR1, SLC16A14, SLC12A5, SLC10A5, ABCA5, SLC17A2, SLC25A15, ABCB9, SLC25A53, SLC25A37, SLC5A5, SLC13A5, SLC6A3, SLC22A11, SLC26A4, SLC7A3, SLCO4A1, SLC24A3, SLC22A7, ABCF2, SLC25A12, SLC4A9, SLC17A3, SLC12A3, SLC15A4, SLC35A3, SLC24A1, SLC25A42, SLC39A8, SLC26A5, SLC25A1, SLC16A5, SLC35F1, SLC41A3, SLC25A14, SLC52A2, SLC2A12, SLC39A4, SLC7A6, SLC22A12, SLC16A3, SLC49A3, SLC9C1, SLC45A1, TAP1, ABCA9, SLC36A1, SLC39A2, SLC9A1, SLC6A17, SLC7A4, SLC10A7, SLC43A1, SLC22A16, SLC35B1, SLC6A19, SLC25A13, SLC6A2, SLC15A2, SLC39A7, SLC5A7, SLC35D1, SLC22A15, SLC7A7, ABCA1, SLC19A2, SLC35D2, SLC39A14, SLC10A2, SLC38A4, SLC67A1, SLC20A2, SLC20A1, SLC12A6, SLC36A4, SLCO2B1, SLC43A2, ABCC12, SLC39A6, SLC18B1, ABCC11, SLC25A38, ABCD3, SLC17A4, SLC31A1, SLC44A5, SLC34A2, SLC34A3, SLC25A36, ABCC10, SLC16A8, SLC28A2, SLC16A7, SLC35G6, SLC25A6, SLC5A9, SLC4A2, ABCB5, SLC51B, ABCF1, SLC25A22, SLC24A2, SLC6A13, SLC31A2, ABCA13, SLC35D3, SLC3A2, SLC26A1, SLC6A7, SLC6A6, SLC25A18, SLC38A8, SLC19A1, SLC34A1, SLC14A2, SLC25A35, SLC22A9, SLC4A4, ABCD4, SLC22A1, SLC39A9, SLC8A2, SLCO5A1, SLC30A6, UCP1, SLC4A1, SLC16A11, SLC15A1, SLC46A3, ABCB4, SLC10A3, SLC27A2, SLC22A5, SLC26A11, ABCA10, SLC37A4, ABCG5, SLC10A4, SLC29A1, SLC35E3, SLC25A20, ABCC1, SLC30A7, SLC25A10, SLC25A19, ABCA3, SLC32A1, SLC7A8, SLC39A12, ABCA2, SLC9B2, SLC7A9, SLC5A2, SLC22A14, SLC26A6, SLC16A6, SLC28A1, SLC6A20, SLC1A4, SLC14A1, SLC19A3, SLC13A4, SLC25A31, SLC17A8, SLC44A4, SLC17A9, SLC25A48, SLC6A8, SLC16A10, SLC25A2, ABCC3, SLC29A2, SLC44A1, SLC11A1, SLC38A3, ABCG1, SLC8A3, SLC26A3, SLC35A2, ABCD2, SLC37A2, MTCH1, SLC16A1, SLC9A3, SLC49A4, SLC18A1, SLC35F2, SLC39A10, SLC25A21, SLC12A4, SLC27A1, SLC4A10, SLC12A9, ABCA6, SLC35G5, SLC7A13, SLCO1A2, SLC8A1, CFTR, SLC7A11, SLC27A6, SLC6A16, SLC2A8, SLC33A1, SLC38A5, SLC9C2, SLC22A4, SLC35F5, SLC7A1, SLC25A44, ABCC2, SLCO2A1, SLC22A2, SLC5A11, SLC2A2, SLCO1C1, SLC4A3, SLC9A7, SLC36A2, SLC38A6, MTCH2, SLC35A1, SLC38A1, ABCC5, SLC2A5, SLC30A2, SLC25A11, SLC1A2, SLC41A2, SLC40A1, SLC2A14, SLC7A5, SLC35G3, SLC30A1, SLC26A8, SLC38A11, SLC39A13, SLC25A39, SLC38A7, SLC25A28, SLC46A2, SLC9B1, SLC25A27, SLC22A13, SLC45A3, SLC35G1, SLC9A9, SLC35B4, SLC25A45, SLC23A2, SLC5A6, ABCG2, SLC7A2, SLC5A12, ABCG4, SLC35B3, SLC50A1, SLC47A1, SLC35A4, SLC10A6, SLC6A4, SLC27A3, SLC45A4, SLC9A8, SLCO4C1, SLC22A17, SLC22A6, SLC25A16, SLC25A32, SLC9A2, SLC44A2, ABCB10, SLC39A3, SLC13A1, SLC25A26, SLC13A3, SLC6A9, SLC1A7, SLC37A1, SLC5A10, SLC17A6, ABCG8, SLC2A10, RHAG, SLC35E2B, SLC16A4, SLC22A8, ABCC9, SLC2A13, SLC6A5, SLC18A2, SLCO6A1, SLC23A3, SLC12A1, SLC25A34, SLC25A17, SLC25A3, SLC13A2, ABCA8, SLC27A5, SLC6A18, SLC30A5, UCP2, SLC6A15, SLC26A2, SLC6A11, SLC12A2, SLC22A24, SLC6A14, SLC30A3, SLC39A11, SLC5A1, SLC7A14, SLC30A9, SLC12A8, SLC22A23, SLC48A1, SLC24A4, ABCA12, ABCD1, SLC22A10, SLC25A25
Column: Table_3.XLSX-elastic_net_results-Transporter; Table_2.XLSX-Transporters_-_Cell_Lines-Transporter; Table_2.XLSX-Median-Max_Expression-Transporter; Table_2.XLSX-Average_Tissue_Expression-Transporter
Caption: Supplementary Table **S3**  Elastic Net results  Click here for additional data file

Genes (91): SLC19A2, SLC14A2, SLC25A45, SLC25A39, SLC45A2, SLC16A1, SLC20A1, SLC38A10, ABCC3, SLC22A16, SLC25A38, ABCA3, SLC25A1, SLC6A13, SLC39A3, SLC17A9, SLC26A3, UCP2, SLC23A2, SLC2A10, SLC7A3, ABCC1, ABCE1, SLC38A4, SLC12A4, ABCB1, ABCB7, SLC25A43, SLC39A10, SLC37A3, ABCG2, SLC39A4, SLC39A14, SLC4A9, SLC6A3, SLC38A7, SLC25A13, SLC16A6, SLC25A3, SLC25A44, SLC16A7, SLC10A1, SLC38A9, SLC7A14, SLC30A7, ABCF1, ABCB10, ABCC12, SLC26A11, SLC35B2, SLC35A2, SLC3A1, SLC31A2, SLC47A1, SLC38A5, SLC49A4, SLC2A8, SLC6A8, SLC19A1, SLC35B1, SLC7A5, SLC6A16, SLC48A1, SLC38A3, SLC8A1, SLC52A1, SLC39A8, SLC47A2, SLC43A1, SLC2A9, ABCC4, SLC9A8, SLC35F5, ABCC11, ABCD4, SLC35G1, SLC17A5, SLC22A5, SLC22A15, SLC35D1, ABCA12, SLC35F2, SLC36A1, SLC35D2, SLC10A7, SLC25A10, SLC38A6, SLC25A41, SLC30A4, ABCC5, SLC27A1
Column: Table_3.XLSX-elastic_net_best_predictors-Transporter
Caption: Supplementary Table **S3**  Elastic Net results  Click here for additional data file

Genes (106): SLC17A1, SLC1A6, SLC22A7, SLC38A1, SLC18A2, SLC29A1, SLC29A4, ABCC3, ABCG2, SLC36A1, SLC5A2, SLC6A4, SLC6A11, SLC31A2, SLC5A9, SLC10A2, ABCC6, SLC1A7, SLC15A3, ABCB4, SLC1A2, SLCO4C1, SLC28A1, SLC22A12, ABCB1, SLC36A2, SLC6A3, SLC5A1, SLCO4A1, SLC15A1, SLC47A1, SLC22A8, ABCC4, SLCO3A1, SLC16A10, SLC38A2, SLC18A3, ABCB11, SLCO2B1, SLC5A4, SLC7A5, ABCC5, SLC19A1, ABCA5, SLC14A1, ABCC1, SLC25A13, SLC22A10, SLC51A, SLC38A5, SLC1A3, SLC11A2, SLC22A5, SLC1A1, SLC25A32, SLC6A1, SLC38A4, SLC10A1, SLC5A6, SLCO1C1, SLC29A2, SLC51B, SLC16A3, SLC22A2, SLC47A2, ABCA1, SLCO1B1, SLC22A9, SLCO1A2, SLC35F2, SLC22A3, SLC22A11, SLC22A1, SLC16A14, SLC31A1, SLC6A2, SLC5A11, SLC6A12, SLC15A2, SLCO1B3, SLC18A1, SLC38A3, SLC22A6, ABCG8, SLC29A3, SLC5A7, ABCA3, SLC22A4, ABCC2, SLC28A2, SLCO2A1, ABCB5, SLC46A1, SLC6A14, SLC22A16, SLC28A3, SLC7A7, ABCB8, SLC15A4, SLC25A12, ABCG5, SLC5A8, ABCC10, ABCC11, SLC14A2, SLC16A1
Column: Table_1.XLSX-transporters_drugs_network_data-Transporter
Caption: Supplementary Table **S1**  Known SLC/ABC-mediated drug transport cases  Click here for additional data file

Genes (5): SLC16A7, SLC30A2, SLC7A11, SLC6A8, SLC35F2
Column: fphar-09-01011.nxml--LASSO_top_hits_all_17_419_genes_used
Caption: Table **2**  LASSO SLC-drug top associationsSLC16A7SLC6A8SLC30A2SLC35F2SLC7A11

Paper: PMC6137680
